Paper: PMC4361495
Gene lists read by software from the paper's tables and supplementary files (Rummagene). Names were converted to human gene symbols, whatever the organism studied; row order is not kept.

Column: 10.1177_0269881114553647.nxml--Implicated_gene
Caption: the locus, and one or more variant within the gene(s), contribute to schizophrenia risk (**Table 1**)  Selected loci and genes showing association to schizophrenia: nomenclature and notesCACNA1CDAODISC1DRD2ERBB4GRIA1GRIN2AGRM3MIR137NRG1SRRTCF4ZNF804A
Genes (12): CACNA1C, DAO, DISC1, DRD2, ERBB4, GRIA1, GRIN2A, GRM3, NRG1, SRR, TCF4, ZNF804A
